Paper: PMC2703866
Gene lists read by software from the paper's tables and supplementary files (Rummagene). Names were converted to human gene symbols, whatever the organism studied; row order is not kept.

Column: gm57.nxml--Gene
Caption: plasma by proteomic analysis. For example, in the Human Proteome Organisation plasma proteome study [**1**]  Identification of mucin proteins from plasma proteomic analysisCD164L2EMCNEMR4MADCAM1MCAMMUC1MUC16MUC17MUC19MUC2MUC4MUC5ACMUC5BMUC6MUC8MUPCDH
Genes (15): CD164L2, CDHR5, EMCN, MADCAM1, MCAM, MUC1, MUC16, MUC17, MUC19, MUC2, MUC4, MUC5AC, MUC5B, MUC6, MUC8
